Gene lists read by software from the paper's tables and supplementary files (Rummagene). Names were converted to human gene symbols, whatever the organism studied; row order is not kept.

Genes (11): IKBKB, TGFBR1, CASP3, CASP8, MAP2K5, MAP2K1, EZH2, BCL2L1, MAP2K6, STAT3, ESR1
Column: sciadv.adu0384_sm.pdf-0-Alternative_names

Genes (31): ZNF541, YTHDC2, HOXB5, SYMPK, HMGB2, RFX5, NFYB, CTCFL, RB1, MYBL1, RNF138, HMGB1, HDAC2, DMRTB1, MEIOSIN, DMC1, RAN, HOXA10, HMGB3, ANHX, RBM46, TERF1, HOXA5, NELFE, KDM5B, ZCWPW1, SAP30, MSX1, DMRTC2, SMC3, HESX1
Column: sciadv.adu0384_sm.pdf-1-BRCA1

Genes (19): INPP5D, DMC1, MSX1, NARF, HMGB1, SMC3, ZCWPW1, NELFE, MYBL1, TERF1, HESX1, HMGB2, HMGB3, HOXB5, RB1, HOXA5, HOXA10, KDM5B, CTCFL
Column: sciadv.adu0384_sm.pdf-1-IRIS

Genes (21): RARG, RAD51, ESX1, HDAC6, BOLL, NFYC, SOD1, ELK1, DPPA3, UBB, NOBOX, STRA8, TAF4B, TET1, DMRT1, PAX5, DAZL, PRDM9, FIGLA, TET3, DDX4
Column: sciadv.adu0384_sm.pdf-2-MEIOC

Genes (12): DPPA3, BOLL, ESX1, PAX5, DAZL, NOBOX, RAD51, TAF4B, DDX4, NFYC, SMAD9, RARG
Column: sciadv.adu0384_sm.pdf-2-Unnamed_0

Genes (18): RAD51AP2, PRDM9, SMC1B, HORMAD1, HORMAD2, SCML1, SPO11, SYCE3, SPDYA, SYCP1, INCA1, SHCBP1L, SPATA22, SYCE2, SYCP3, MEIOB, TEX12, SYCP2
Column: sciadv.adu0384_sm.pdf-3-DMC1

Paper: PMC12356269
